Paper: PMC11474856
Source: Rummagene, which extracts columns of genes from supplementary tables. Genes are given as human symbols even where the study used another organism, and not in the table's order.

Column: jitc-12-10-s002.pdf-1-Antigen
Genes (5): FOXP3, CD36, CD163, CD68, CD8A

Column: jitc-12-10-s002.pdf-3-Antigen
Genes (19): CD86, CCR4, CD4, CD274, CD68, PTPRC, CCR7, CD33, CX3CR1, MRC1, IL7R, CD163, CD14, CXCR3, NCAM1, CCR10, CD8A, CCR6, CD19

Column: jitc-12-10-s003.xlsx-B_DE_FFPE_CRC-Unnamed_1
Genes (2136): IFT27, LRRC26, FNTB, RBIS, ZNF317, COX7A2L, CKMT1B, ODAD1, MRPL50, LRRC57, SEC23IP, MMADHC, ALG8, VDR, ORC4, EIF1AX, LBR, TMEM267, IRAK1, RRN3, ZNF2, MGAM2, ZRANB1, PRPF40A, TTC39C, GATAD2A, MACO1, ARSB, PSMA1, CHST11, UBB, SLC25A5, H1-0, FNBP1L, PSME1, OR2T33, NPIPB11, NLRP10, LRRC8A, ZBTB9, RBM26, ECM1, SI, ANPEP, DCAF12, RBFOX2, ANAPC13, KCTD10, PAAF1, TUBA1B, PPP4R1, XRN2, QPCTL, OR1I1, RIC3, BRIX1, DNMBP, RECQL, SZRD1, ZC3H12C, TSPAN3, COBL, API5, CYP1A2, ANKRD12, PSMD10, BCAP31, MET, RPAP3, PHF5A, LMO2, PRLR, EZH1, ZSWIM7, PCGF6, AMDHD1, ALS2, BRPF1, KIF3B, CTNND1, GTF2B, GFUS, MIEF1, REXO2, PRKAG1, ZDHHC24, SP2, RPP30, PSMA4, SEMA4G, MBOAT1, PRR22, RPE, FAM219A, IARS1, CEP295NL, OTULINL, NPHP3, HCN3, METTL9, UNG, LRRC1, ODF2, ENDOV, CDH17, STRN4, LTV1, ARHGAP17, JSRP1, NHSL3, WDR19, ATAT1, SLC26A3, CARMIL1, PDCD11, TBXA2R, EPB41L2, MRPS7, EXD1, YWHAB, GPR137C, TTC7B, SLC25A12, TTLL4, VSTM2L, GNB5, EIF2S3, ZBTB18, NMT2, EEIG2, MARS1, UBE3C, C9orf50, ERAL1, SP140L, BCL2L1, TEAD3, HRK, SMIM7, ATP1A3, PDXDC1, ANKRD52, TRIM38, NIFK, KIAA0753, SCD, FAXC, ZNF546, HNF4A, NUB1, USP8, DROSHA, PRDM2, ACIN1, LRRCC1, NRIP3, SCAPER, KLHDC10, TOMM20, RTN4, PI4KA, BRF2, FOXM1, CCT5, LRRC27, MTHFSD, NUP205, GAPDH, TULP3, CHRDL2, ANKIB1, ZNF283, C5orf63, DNAAF4, NKRF, SGCE, TGFBI, COA1, SCAF8, BUB3, MCM7, MINAR2, SELENOS, GUCA1A, MAP3K4, PAK1, CHIT1, CHORDC1, CFTR, DMAC2, ENO1, PARP4, FXR2, ABCD3, BYSL, LARP1, HAP1, CREB1, MB, MTMR10, SORBS1, RIOK1, SLC35D1, TM9SF2, RAB5A, PIBF1, C4A, TSLIG3C, EID3, MID1, ZNF502, YTHDC1, NIBAN3, SENP2, DESI1, UBE2D2, OR2AG2, GATB, MGAT5, FKBP15, MRPS18C, DENND6B, SSTR2, COG2, MS4A4E, IFITM3, PPDPF, SUMF2, C6orf89, HES1, IL1B, GRHL1, HSPA4, SGTB, TMEM201, STAG2, AMOTL2, SNX12, BORCS8, CNDP1, CTNNB1, MLX, ARHGAP12, POLE3, DYNC2LI1, ZNF28, AMER1, SEPHS1, PIGBOS1, CHD6, EPN3, RNASEH1, LRRC42, CEMIP2, PKD1L2, ATG10, ATF7, PDAP1, ADSL, PARM1, CPS1, SLC47A1, KREMEN1, TMEM123, ACAT1, RBMXL1, GORASP1, H3C6, DHODH, VMAC, CD38, CHMP4B, PLPP7, CUL3, DNAL1, ZNF442, ZNF274, SRRT, ALMS1, EIF4EBP1, GORASP2, ALG6, TRMT10C, TEX11, GPRC5A, ATP6V0A2, MMP12, PSMD3, NUP98, AQR, PABIR3, RPS12, PRELID3B, NUDT8, EMC6, WIPI2, DIAPH2, FAM222B, HEBP1, ATAD5, FXN, PCNA, IKZF3, TRIM7, CA6, PHKA1, TAX1BP3, NHP2, ZBTB11, SMURF2, ZC3H3, ZNF527, GPLD1, HNRNPH2, HIVEP1, MYO5B, ZNF664, EXOSC10, TATDN2, NCKAP5, LRRC28, PCGF3, RNF227, RPL13A, ASAP2, ZMYM3, TOX, TUBA1C, SNX3, STX6, FOXA2, MTO1, NUP93, ACLY, SAMTOR, TRIM26, TIMM8A, PHKA2, ADGRG2, MECR, ESD, ARFGEF2, MRTO4, CREB5, PXK, KATNA1, RPS15A, ANKRD62, IMPDH2, CMTM4, ARAF, MAMDC2, OTUB2, CCDC91, CYB5B, HAAO, EPS8L3, PIGT, TEX2, TUSC2, PIGN, IPO13, RPS6, STX3, FBXO43, PGRMC2, SELENOP, ATP6V1H, RHPN2, RHNO1, CHD1L, GABARAPL1, EPHB2, UBE2Q1, RHOBTB1, DYNC1I2, ASNSD1, PACC1, CA5B, KIN, ZC3H15, TTLL7, PGBD4, MAGED2, AKR1B1, MTERF4, RAB5IF, XRCC5, PNP, NAA50, HMG20A, ZMAT3, STARD4, ARPC1A, SLC13A5, GRPEL1, PRKACA, ATP6V1E1, IQCB1, TMEM128, RNFT2, BTBD9, L1TD1, RDH13, ADGRL1, GCOM1, ZNF772, AHCY, NDUFS5, CBLC, METAP1, GNG5, PDE7A, CDK5RAP1, DCTPP1, SLC16A9, HIRA, SMARCC1, SPAST, KBTBD7, TOP2A, PIK3R4, RCC2, FGD2, ADGRD2, ERLIN1, MELK, ERGIC1, GAPVD1, GYS1, TMC1, FLT3LG, NRG4, EPRS1, NCOA6, ADRM1, MAPRE2, GPATCH11, TSPAN8, CCT2, MRPL49, MAOB, PPM1K, COPS7A, MAS1, RALY, SCIMP, STXBP5, HMGA1, RIGI, LAS1L, RPS10, DLD, UBR4, MEI1, WBP1, NUP54, RNF126, SRD5A3, HNRNPK, PPARGC1A, GLRX2, DDX21, FBXO36, ZBTB5, GIMAP1, ASB1, YKT6, SETD3, UNC13B, BUD13, GTF2F2, GDAP2, PBOV1, SCML2, MRPL15, HDDC2, ACTG2, BIRC6, SETD6, CCDC81, ZNF461, GOLGA4, PRRC2A, CCBE1, NSD1, QRFPR, PAK2, APOBEC3G, PKIB, ZDHHC7, HNMT, DBI, SAG, GSG1, CIAPIN1, PSMC3, UBE3B, TRO, PLEKHB1, EXOC4, TCF20, GPX2, PARS2, TLK1, NDUFB3, PTPN2, DPH6, PPP1R13B, GSTP1, REEP1, OAT, YWHAG, HOXA13, ACAT2, RALGDS, RPS23, SNX27, HSP90AB1, CYB561A3, MARS2, KRT20, TLR7, SYTL2, GPATCH8, DDX10, METTL17, LMO7, SMC1A, TNRC6B, TBC1D7, JPT2, SCARF1, TBCCD1, PSMD11, C19orf53, GLB1, ZBTB38, MAPK14, ZNF470, CABLES2, MRPL46, NR2C1, ESRP1, SQLE, BUB1, RPL35A, KLHL33, ZG16B, KLHL23, PCDHGA8, LRRC61, CLCN5, TIMM23, PTPRN2, ADH1C, NANOG, UBE2V1, NDUFB6, MAML3, AVPR1A, MUC4, ZBTB8A, NCR3LG1, RNF169, LAMP1, ITGB2, WDR86, IFRD1, ELF4, E2F7, PKN2, EIF4H, DHX33, MKLN1, PSENEN, CNOT6, CRX, TMEM39B, HGH1, SKA1, KCNG1, QARS1, RNF185, SELENON, MAST2, KIF2C, RABEPK, RPS11, DENND2C, TUBA4A, C3orf52, ANKRD27, BORCS7, BICRAL, SYS1, EEF1A1, FBXO48, KDM4A, PRPS1, SH3BGRL3, CHST2, STK40, H4C4, DHFR, ACACA, ACSL5, EPCIP, GTF2H2, ENOX2, TUBGCP3, TMEM167B, SDHB, FOXP4, COL4A4, CCDC92, PDE9A, MINDY2, TAGLN2, XPO5, EIF5A, CBS, SLC35E3, DRG1, DDX39B, POLR3A, EGR1, TRUB2, DUSP10, MDN1, GALNT7, ARL4A, SMIM26, NKAP, FRG1, TMPRSS4, ZNF793, SYCP3, MT-CO2, EXOC1, CD200, SLC9A4, ACTN4, ATXN3, POU2AF1, ATP1A1, NALCN, LGALS3, UAP1, RACK1, RPS24, GDPD1, COL9A2, ACTL6A, CPSF4, CCNL2, MYL9, USP14, MMS22L, POLR1H, TOMM7, SSPN, SLC48A1, LSG1, SPEN, STK38, KLHL18, NUTF2, ELK1, TMEM97, H2BC5, SPATA2, MOB3B, UTP15, ZNF75A, PRR19, SDR42E1, CNBD2, MRPS30, NUP37, HAVCR2, MTHFD2L, PGM2, TSPAN10, CCDC88B, BEST1, PSMB4, CIZ1, MTRR, GRB10, ADRA1A, MTMR1, TC2N, FAAP24, IL17RD, SMIM10L1, FRMD3, CDKL1, EIF4A1, ALDH9A1, ESF1, LRRC49, AZU1, TIMMDC1, SP1, MICAL2, PSMA7, SH3BP5, AFG1L, TMBIM6, C1GALT1C1, APOBEC3D, WDR31, BAK1, FAM227A, ERH, CCT3, TMT1A, ADNP2, TSPAN15, IGF2BP2, CSMD1, CDH12, ARFIP1, CYB5A, HIPK2, ECHS1, MOGAT3, SEC61A1, ZNF510, UBL4A, CARM1, RUNX2, POLR2J, CCNB1IP1, SRPK1, SLC6A6, CCDC200, CCDC158, PROM1, ESCO2, ATP6AP1, DGLUCY, PRR13, ZMIZ1, SLC25A33, EIF3F, CNOT1, C8orf34, TMEM138, MFSD6, ARHGEF3, DDX41, XRCC6, KIF24, RNF125, QDPR, PTDSS1, RPL22, PDE4C, ZBTB25, TSC22D1, ATP1B4, TMEM62, TPT1, SCD5, CDC37L1, NIT1, SND1, FBXL17, INO80D, RPL7, RABEP1, DNAJB1, SPMIP5, PIP4K2B, SLC17A7, TRA2A, EIF5B, SAE1, UBA52, RASEF, ANKHD1-EIF4EBP3, TNFAIP8, FAM149B1, USP2, SH3BGRL2, ZFPL1, CELF1, SLC35F6, P2RX7, MRPS18B, SMS, TDG, H3C8, MNX1, GBP6, RMP64, ETV3, ATOSA, AP1M2, ZDHHC9, TJP2, TSHR, ZNF8, CTNNA1, ICA1L, PSPH, YY2, CDK11B, CDC26, ATMIN, FRMPD1, PLCH1, MED18, SUV39H1, TIFA, ID2, HINT2, HBP1, BCOR, ZNF805, STEEP1, KIFAP3, CDCP1, THRB, SATB1, ATP5MC3, PHACTR4, GHITM, APEX1, RLIM, RBAK, TIMCC, CCNE1, BIRC2, RPL19, UBA1, FANCM, PTGR3, FERMT1, AIFM1, ATP5MF, TSPAN7, KLHL6, PSMD8, TNPO3, MTURN, CPM, TRAF3IP2, PLP2, PDZD11, NDUFS7, DYNLL1, SYBU, RPS13, ADAP1, HEATR5B, DECR1, ZNF251, RAN, DDC, CAMK1D, TCIM, RPS18, SLC39A9, SLC25A32, C6orf62, VHL, TMEM106C, OSER1, RTKN2, ZNF81, MBD6, SERPINB5, TP53BP1, TSPAN6, NCAPD2, CDC42BPB, ZNF273, IFT81, ZNF518A, RALGAPA2, TRIM29, BCL11B, NDUFA12, CDC25A, RPL35, DARS1, ADCK1, ATP5MG, AP2B1, PKNOX1, TPK1, CFHR1, ZNF174, MORF4L2, BCAS3, C2orf68, COMMD5, ZNF785, PCDH11X, ZDHHC13, TSN, PGRMC1, MYOCD, SNRPD2, RPL18A, RBM12B, CCSER1, BABAM2, SLC25A30, DNAJA1, LILRB1, NAGA, POLD2, DNAJC13, ERMP1, COL4A3, RAC1, ZDHHC6, TAC4, NSD2, YTHDF1, HCAR1, CCT7, DYNC2I1, KDM5C, DELE1, BRIP1, UCK2, XPO7, KIF5B, DAG1, ENOPH1, SRSF6, MANBA, EEF1AKMT3, TPP2, RPL31, GCNT1, EIF3D, TMEM266, TTC9C, TXNRD1, CTBP2, BTN2A1, PRELID1, TIMELESS, SPTBN1, GET3, MT-ND2, TAF6, ARHGAP10, RNF4, ZC3H11D, KCNJ11, BRAP, BRD2, KANK4, ACAD8, CRY2, PEG10, CRPPA, ZNF662, PPP5C, MRPS14, PIR, CKAP2, FBXO8, GLTP, RIMS2, SLC52A1, LPAR1, RGS9, MREG, BCAR3, FUBP3, LIN52, SNRPG, PSMG4, AGO2, PLCG1, MPZL1, PAK3, ZNF426, H2AC12, MDM4, IGBP1, KIF3A, KDM1A, RTF1, SUPT5H, EIF4ENIF1, GPATCH4, TPST2, NDUFB4, DSTN, CCT8, KCNJ5, MTUS1, SLC25A16, SLC7A7, NDUFS3, RIPK3, PARP11, ATXN7L1, CLPX, CPSF7, CWC15, MDC1, KMT2A, INTS4, TAB3, L2HGDH, ZNF473, TMEM43, UPK3BL2, ADIPOR1, SH3GLB1, MED1, GLYR1, UBAP1, PRPF40B, CYP4V2, MTOR, G6PC3, MXD1, WDCP, NAP1L4, SPIN1, ZNF726, TMEM14C, PDK3, KDM3B, ELF1, INO80, RPN2, ECT2, MYO1E, PSMB8, MYH3, PEAK3, SEC14L2, PUM1, NEK6, COPS5, CCDC154, SETD5, XKR4, OR8D4, DONSON, IGFBP5, GABRE, KDM4C, CTNNBL1, RAB8A, RPS5, MORC4, RXRB, CHRNB1, DDB1, ESYT3, DUSP14, SH3D19, RPL15, UBAP2L, STMND1, ZNF227, PGF, ROS1, ANKRD49, PSMD4, OR4D9, ZBTB33, ARHGAP8, CUL4B, CDK16, TMEM130, LCTL, TIMM17B, FCN1, TMEM41B, ADIRF, PPIL1, FHL1, HNRNPDL, PI16, SV2B, ERG28, FAM168A, AFAP1, ZNF146, SLC25A36, PCDH18, STK24, HTR1D, POLN, CCDC138, CHCHD4, PDHA1, ATAD2, RNASEK, GATAD2B, ICA1, SLC25A13, CCDC7, COXFA4, SLC7A8, PYM1, CD96, ASIC1, SERBP1, B3GALT1, USB1, E2F8, CYSTM1, WSB2, NGDN, SLC25A25, DHCR24, PEX19, SEPTIN10, AP1S3, OMP, TAF10, ZNF70, ABHD11, XPO4, FCAR, GTF2E1, THSD4, GSTA4, RHAG, RBMX, TMA16, CDC20, MEA1, MDH2, NPFFR1, TRRAP, CA2, IL22RA1, ELOVL7, RBM14, SPIDR, EPSTI1, GJB2, ZNF721, PHF14, FAM114A1, HSPH1, EMP2, PSMD2, ZNF845, CEP85, PCID2, SRSF3, NR3C2, EIPR1, SPATS2L, PPARG, TYW2, RPS16, KIF4A, TMEM163, TGS1, MAK16, SYNPO2L, TASP1, CCDC180, CXXC4, STRIP1, VPS26A, AKR7L, GTF2IRD2, EIF3L, DGUOK, ANKRD54, MROH7, ZNF343, CAPN7, ZNF397, CDHR4, ACTR3B, GMEB1, CLDN16, ORMDL3, MED11, IFTAP, GNPAT, UQCRQ, RPS17, OST4, DPAGT1, ATP5F1C, BRK1, COX7C, ARF1, KLHL12, USP32, RBM43, HMGCR, BAZ2A, AGMO, CEACAM5, GPD2, METTL4, SF3A2, USP53, ZNF585A, VDAC2, RPL36, DRC8, LAMTOR5, PGM3, PERP, CRNKL1, IDI1, GNL3, ACKR2, MKI67, DMAC1, MICU1, EEF1B2, RTF2, TPPP3, TAF11, SMIM17, MRPL48, SIGLEC16, GPBP1L1, NWD1, SREK1, CSNK1A1, ARL6IP1, MYNN, ZNF347, SYTL1, EIF2S2, SHLD2, CISD1, RPL28, TUBB, MED14, EPB41L4A, STPG1, DIAPH1, KIF9, TYW1B, ZNF746, H4C12, KAT6B, RASA4, RFWD3, C15orf40, RAD1, UBXN2B, CASP8AP2, ZNF609, VPS13B, DRG2, SMC3, ZNF585B, RASGRP3, RPS6KA5, VAV3, DPY30, EMC8, APH1B, EFCAB11, RPL8, ATXN1L, SYNPO2, JKAMP, HAMP, INPP5B, NACA, SPATS2, TMEM164, RTCB, CHMP3, S100A10, ATP1B3, PATL1, TOB2, NBN, PID1, PITPNA, EIF4E2, NRAS, S100A6, RILPL2, ADAM17, YIPF6, PDCD6IP, MAPRE1, LAMA1, CNN1, IDH1, OR10G3, PCTP, RBM7, CKAP5, HSPB7, RPS4X, GSK3A, PDS5B, EBP, SEC22A, ZNF808, ADORA3, RND2, BTBD10, PPP4R3B, SF3B3, CMC2, UIMC1, TATDN1, NFU1, DDOST, ANKRD17, NPTX2, RGS5, CMTR1, ADNP, ODAPH, NEMP1, SPN, HIBADH, RPL6, BUD23, BLMH, ELAPOR1, APMAP, AFDN, LRRC59, HEPH, ZNF22, SNRPF, BAG2, WNT9B, KPNB1, RPL7A, YARS2, CLPB, UBQLN1, LANCL3, RNF167, RANBP3, TACC1, ARHGAP22, TTLL12, POLR1E, ZFYVE9, ZNF99, ALG11, PTCH1, RPAIN, KDELR1, UBE2C, SLC68A1, DKC1, C14orf119, TP53BP2, ZNF175, TAF1, GVQW3, CEBPZ, ZNF45, M6PR, ACTR2, ENC1, RPL34, PSMD5, SERINC5, PDS5A, H2AC8, ZSWIM1, RTN3, TMEM214, HNRNPF, GTF3C4, COPG2, WDR76, OR6J1, CCZ1B, S100A11, XBP1, KIAA1549, CCR4, RPL23A, MED23, DBP, SF3B1, VIPAS39, ATP5F1E, RIOX2, RNPS1, TTC1, TM9SF4, MTCH2, SMURF1, GLOD4, RALGAPB, TINF2, BCL2L13, OR7C1, COPZ1, ATIC, FSD1L, FAM149A, CUX1, MSI1, IFT20, RBP4, PIGC, MTA2, SLC26A4, EIF4G3, COPB1, TPPP, TIMM17A, DDX6, PDCD5, PDLIM1, ATG9B, TCEANC2, RPS27, SNX22, SPECC1L, ERP44, TTLL9, SORBS2, BMP6, RASSF3, NEK8, RPL32, YAP1, PCDH11Y, NSDHL, PDIA2, POLR2C, RPL39, POLA2, ZMYND8, FOSL1, ZBED4, SSBP3, RAB11A, H2AC17, RBM34, CLIC1, SNAPC5, MAN1A1, PFKFB4, AKAP5, RPL36AL, COMMD7, CSTF2T, RBM41, EXOG, JMJD1C, ZBTB1, PIWIL2, AP3S1, PRRC2B, PUDP, ABRAXAS2, TNRC6A, GTSE1, FAM91A1, PDRG1, ATP6V1F, MAT2B, TOP3A, NCS1, CSNK2B, ABITRAM, H3-3A, ZNF431, ZNF197, PHF8, CFAP74, ARHGAP21, BSDC1, FKBP14, PLPP6, S100A16, DHX15, MAX, COMMD6, AKR7A2, TARM1, SPCS2, FRY, DAB2, CABP4, CRYZL1, UBE2E1, EIF4G1, CHD1, UROS, CCL5, SIAE, CFL1, JADE1, CLVS1, OTUD6A, MYO9A, KLRD1, TMEM183A, TOMM40L, SUSD1, ZNF589, BRD8, SGMS2, ALDH6A1, ZNF280D, ZNF101, MYLK3, RPL41, CNKSR3, AKAP11, ARHGEF7, TMEM51, ZNF669, RAB28, FRRS1, GNPTG, FAM120B, OARD1, GPN2, STOML2, OR7D2, ASXL1, CEP43, POLR1D, TRMT61A, PRDX2, RPL11, ITGA9, MIMS1, TMA7, POLR2B, NDUFA13, TXN, SLC25A23, H3C12, RENBP, SIGLEC10, RSPRY1, TMEM154, VAPB, LOC102723407, CLCN3, SH3KBP1, HSBP1L1, BNIP5, CMIP, ABHD14B, C6orf136, AGPAT4, CYP2W1, CA1, SUGP1, BCL9, VPS52, ACTR1A, KLF10, STXBP1, LUZP1, RPS8, C2CD3, ZNF852, ATP6V1C1, DSEL, ZCCHC8, CYP17A1, HS6ST2, NGRN, RABGGTB, POFUT1, PIP4K2C, IFT46, PLOD3, KDELR2, ZNF724, MMAA, PDP2, CTR9, RPL37A, NFAM1, NAA35, RSBN1, CLN6, PLEKHG5, SEMA3C, AREG, MUC3A, RELA, HIGD2A, LYRM7, PSMC4, GAB2, NSRP1, LURAP1L, TCAF1, FXYD5, RLF, STARD3NL, CFAP20DC, GABRD, NIPSNAP1, SF1, ZNF555, GPR174, THOC2, NFKB1, ARHGEF9, EPHA2, CNST, CCDC39, CAPNS1, MUC13, FBLN7, AGT, RPLP0, RUNDC3A, EIF2B2, PHC2, CEP57L1, RTL6, WLS, DDX56, NBAS, SRPK2, ANKS6, PARK7, ZNF829, VPS72, RRAS, GRHL2, SLIRP, DSG3, QTMAN, UBR1, GABPB1, NOC3L, AK4, PIGU, TSPYL1, AZIN1, IFT172, FAM221A, ILK, RBM3, RPL29, TXNDC15, RPL12, KCNN4, BAG3, MPP1, TM9SF1, ZDHHC5, ZNF738, TRIM68, FARP2, GPATCH2, TAF5L, KCNA7, GUCY2C, AGR2, NIF3L1, RND3, FOXJ2, TADA2A, ANLN, PADI4, SLC22A31, ELP3, MOBP, AHCYL1, RASAL2, EP400, LRP2BP, NDUFB8, HSPD1, DOC2A, CDC23, STMN1, AASS, SH3GL3, HSPE1, EIF3H, CLSPN, SLC36A3, FUS, ABHD10, MAP2K1, TCERG1, USP9X, LYPLAL1, SMARCD2, ATAD1, TTC28, DNAJC15, NBDY, GAS2L3, SF3A3, BZW2, CCT4, RAD54L2, ZBED6, TCF7L2, KCNH8, SMAD2, PLEKHA3, RCHY1, KIF20B, NPW, DAW1, GRM6, UGT8, CCNT1, EDC3, GLE1, OAS1, EEF1G, NUP214, ZSCAN22, PUM3, LIN37, IDO2, SHOX, RPL37, PAX8, UBA6, RFC3, ZKSCAN3, SLC38A1, SRPRB, CNTN2, UBE4A, WDR1, PHKG2, TBC1D3L, CHRDL1, CHCHD7, MINDY4, YIPF3, POLB, SURF4, DDAH1, FLRT2, STIL, TDRD7, SHE, MTR, PLEKHG6, DCP1A, MARCKSL1, LAIR1, NLRC3, LRBA, MOCS2, PSME3, YWHAE, WBP11, WDR20, ZNF850, ARID2, MKNK2, GEMIN6, ADPRS, CDCA8, NPM3, TXNDC5, PEBP1, MCHR2, ANKRD45, RPL21, EXO1, RCN2, HSPA8, PLCB4, TRNAU1AP, PRPF19, RPL23, IDH3G, PAQR8, RPL30, UTP14A, CHCHD5, ZNF93, PEX10, RBM48, KHDRBS1, POMP, NFIX, RPIA, WASHC2C, ATP5F1B, NDC1, CASP2, CEP192, BTG2, SURF2, MORN3, ACTB, MAP3K15, ZNF526, MAT2A, RAD51B, IST1, CYP20A1, TMEM181, SSRP1, ERCC5, LMBR1L, ANKS1A, PSMC2, ZBTB14, E2F3, TXLNG, SYPL1, NYAP2, AK9, SLC35F1, SCP2, SAT1, ART3, SHANK2, SEC61B, AKR1C1, TRAPPC5, PPP2R2D, XKR9, TCTN3, CTPS2, MUC12, CHCHD2, ZNF26, FAM76A, CBR1, GTF2H4, CEACAM7, URB2, PPA2, ZCCHC3, GPR83, KLF3, GNB1, A1BG, SIRAL1, TOMM34, MOV10, RPS26, HRG, OCRL, OGT, RSRC1, ZNF608, BRWD3, FOCAD, RCBTB1, YIPF4, SNUPN, LNX1, DDX31, EIF2AK1, RBM22, TVP23C, ST7, IRF2, DTNBP1, SETDB1, ICE1, MSL3, POLH, TRIM66, SLC5A6, CLMN, ATXN7L3B, LSM4, UXT, SGIP1, ODR4, PRSS3, MFN1, ETS2, SMARCAD1, MEST, SRRM1, DST, NSFL1C, FAM219B, RPL27A, NSF, MOV10L1, RNF115, FBXL4, SHTN1, CREBBP, POLR2J2, MOG, VANGL1, SLC16A1, DLAT, NOMO1, RPL24, SEMA3A, HOGA1, PRADC1, MRPS2, TMEM116, CPQ, CCDC88A, RPS6KC1, CDH18, MARF1, NBPF12, B3GNT3, TP53INP1, OLA1, TAF8, RNF6, HK3, HUWE1, EZR, HSD17B10, NAPSA, NECAP1, RPS3A, OR10A2, PPME1, VPS39, ASS1, PLA2G2A, UTP25, CA14, ALDH7A1, H1-2, LAMA3, ZNF567, SNU13, PAFAH1B1, TRMT11, FAT1, PCBD1, MTERF3, ABRACL, GUCD1, MRPS35, RHEB, UNC5CL, GABRG3, ATP1A4, SANBR, FAM120A, FAM32A, PAX6, KRABD2, SLC35A2, BZW1, PAPPA, PSMF1, POU5F1, ARMCX6, SAP18, CHD2, NONO, BRD3OS, BRD4, CWF19L2, IQGAP3, ZC3H8, COX6B1, DYNLRB1, CFAP70, SEC24C, ZNF277, MZB1, S100P, UBAP2, VASP, ARHGAP32, CEBPG, ARHGAP35, ADD1, USP31, R3HDM4, WDR45B, PLPP3, OSBP, SPRY4, MIMS2, E2F6, IPO5, NBPF3, MAP4, MRGBP, RIMOC1, NPDC1, UBC, VAMP8, RBM15B, DNAI4, PUS7, RABIF, VAV2, CD180, PHYH, PGAM1, PRUNE2, NCKIPSD, ZNF112, NME2, DENND11, AHI1, MPV17, FGD6, KIF13A, NDUFA8, C1orf52, VIRMA, PA2G4, PKP2, ILF3, NENF, TAT, POLQ, NID1, MAPKAPK3, FBXL3, CCT6A, CPNE5, MFSD2B, BHLHA15, OR8A1, ATP5MC1, EFTUD2, THUMPD2, TRA2B, PTPRB, SLC14A2, ADRA2A, COA3, ZNF157, UBE2W, WIPF2, CPT1C, DNAJC5B, PJA1, POLDIP2, FAM227B, NCBP3, CFDP1, FAM78A, ARF5, SETD7, PVR, NOCT, PLRG1, ARL2BP, CWC25, SORT1, LRPPRC, PLD2, CTDSP2, TYW1, ERO1B, RPS27L, SSBP1, GNB2, ARFGAP3, HLCS, FLNB, STEAP2, FAR2, PLCL2, EEF2, MRPL44, EPB41L1, PXYLP1, BRMS1, KANK1, KAT8, LMAN2L, ZNF264, DVL3, AKAP1, PPP2R5D, NEK11, NCALD, TARS1, MRPL51, BNIPL, PROSER1, PLSCR1, ZNF275, SSH2, TATDN3, DEMA1, TRMT9B, NFIL3, DNAAF1, YLPM1, SOS1, NBPF20, RPL10, MS4A12, TRIT1, CPNE1, MLF2, EZH2, FNIP1, LRP4, ACE2, GYG2, PPA1, APEX2, PSMB1, PRR14L, PEF1, GPR75, CLPTM1, H2BC26, MYL12B, SCML1, MARCO, STRN, ATP10B, CIP2A, RNF222, ABCB5

Column: jitc-12-10-s003.xlsx-F_DE_monocyte-Unnamed_1
Genes (144): GLUL, MAST2, PIK3IP1, CFHR1, CFLAR, KLHDC8B, FZD1, RILPL1, SERINC2, MARK3, ENC1, PRKAG2, WHRN, TFRC, PDK1, PABPC4, PPARGC1B, CCL22, DOCK6, POLR3H, VEGFA, HILPDA, NCBP3, SLC29A1, NTAN1, SGSH, EPB41, NR1D1, SLC27A1, SCD, TLN2, KCP, ALDH2, TNFRSF21, ZNF366, CYB5A, ARID3B, HEXA, WDR59, LAMP1, HEATR3, CAPN2, PPP1R3B, GADD45B, NDRG2, CAPN5, SPTBN1, ZNRF1, TTLL4, GID4, CCL4, FOXO1, VAT1, EPAS1, MXRA7, GDF15, SPRY2, NR1H3, TRAF4, PER1, PLPP3, SPRED1, BRI3, FBXO45, LDAF1, B4GALT5, HIVEP3, DCBLD2, GJB1, NMB, IGF1, POLR1A, DDIT4, SLC25A29, CARD19, RCC2, PARP6, XYLT1, F3, PEDS1, CCND1, GVQW3, IKBKE, ADM, MTMR3, EEF2K, SPRY1, CD300LF, TSC22D3, TIGAR, MAN2A2, IRAK1, PNO1, ENTPD1, MSL1, RUVBL1, HSPA1B, CDC42EP3, GTPBP2, CEP295NL, HEBP1, HIF1A, HK2, ENO2, BTG2, NEDD4L, CTSL, GPR157, SLC2A4RG, CTSD, IL6R, CLK1, SFXN2, F11R, HYCC2, PPDPF, SLC44A2, CSNK2A1, FTL, KIAA1671, SLC68A1, GAB2, DBP, CYSTM1, BANP, FTH1, MT-ND6, KDM5B, ITGB3, DEXI, PLCD1, KIFBP, HECTD1, ABCG1, GARRE1, EGR1, DENND3, TUBA8, AP4E1, UIMC1, TUBGCP2, GPCPD1, NOP16, KMT5A
